Paper: PMC11176083
Source: Rummagene, which extracts columns of genes from supplementary tables. Genes are given as human symbols even where the study used another organism, and not in the table's order.

Column: 41588_2024_1755_MOESM4_ESM.xlsx-Table_S3-Gene_name; 41588_2024_1755_MOESM4_ESM.xlsx-Sheet3-Unnamed_8
Genes (73): GNB1, SETDB1, ZRSR2, CBL, IDH1, GATA1, STAG1, JAK2, SF3A1, SF1, CREBBP, BCOR, JAK3, WT1, FLT3, GNAS, IKZF2, EP300, U2AF2, RUNX1, PRPF8, CEBPA, PTEN, BRAF, KMT2A, GNA13, ETNK1, GATA3, CUX1, NF1, CBLB, BRCC3, DNMT3A, LUC7L2, GATA2, PRPF40B, IKZF3, BCORL1, TP53, TET2, U2AF1, IDH2, RAD21, SMC3, PHIP, IKZF1, NPM1, PDS5B, EED, PTPN11, ASXL1, JAK1, PDSS2, KRAS, CTCF, STAG2, PHF6, SUZ12, CSF3R, SETD2, SF3B1, SRSF2, SETBP1, EZH2, KIT, PPM1D, MPL, SMC1A, ETV6, NRAS, KDM6A, CSF1R, ASXL2

Column: 41588_2024_1755_MOESM4_ESM.xlsx-Sheet3-gene_name
Genes (89): EP300, ETV6, ASXL1, NF1, U2AF1, KRAS, CCL22, TET2, DNMT3A, BCORL1, SRSF2, JAK1, BCOR, CBL, SF1, IDH1, SETD2, YLPM1, MYD88, TP53, SF3A1, IKZF1, CEBPA, PPM1D, STAG1, GATA1, GATA3, JAK3, SMC1A, PRPF40B, PTEN, SPRED2, NRAS, SETBP1, KIT, RUNX1, PHIP, PDS5B, CHEK2, ZRSR2, IDH2, KDM6A, BRAF, MAGEC3, GATA2, BRCC3, ASXL2, PTPN11, VMA22, CREBBP, CSF1R, RAD21, SH2B3, SRCAP, IGLL5, ETNK1, PDSS2, SRSF1, IKZF3, JAK2, MTA2, GNA13, GNAS, PRPF8, SIK3, CSF3R, LUC7L2, FLT3, SUZ12, MPL, SMC3, BAX, SF3B1, PHF6, NPM1, ZNF234, EZH2, WT1, ZNF318, GNB1, CTCF, SETDB1, ZBTB33, CUX1, CBLB, EED, STAG2, U2AF2, IKZF2

Column: 41588_2024_1755_MOESM4_ESM.xlsx-Sheet3-is_CH_gene
Genes (72): RAD21, TP53, GATA1, NRAS, ASXL1, SMC1A, EZH2, BCOR, EP300, WT1, BRCC3, LUC7L2, CSF1R, KIT, GATA2, CBL, SF3A1, PHF6, JAK2, FLT3, EED, STAG1, NPM1, GNA13, SF3B1, JAK3, PDS5B, JAK1, SF1, PDSS2, PPM1D, PHIP, ETV6, DNMT3A, PRPF40B, ZRSR2, GNB1, SUZ12, IDH2, SETDB1, SETBP1, SRSF2, IKZF3, GNAS, PTEN, ETNK1, KDM6A, IKZF1, CBLB, U2AF2, U2AF1, ASXL2, MPL, SETD2, PTPN11, IDH1, NF1, BCORL1, CUX1, PRPF8, KRAS, TET2, CSF3R, SMC3, GATA3, RUNX1, BRAF, CEBPA, CREBBP, CTCF, IKZF2, STAG2

Column: 41588_2024_1755_MOESM4_ESM.xlsx-Table_S4-gene_name_with_mutation
Genes (77): SF3B1, SETBP1, IKZF2, STAG2, GATA2, KIT, SF1, SH2B3, ASXL2, CTCF, VMA22, MYD88, TP53, ZRSR2, BCOR, SIK3, PRPF8, PTEN, IKZF1, CUX1, CREBBP, PDSS2, PDS5B, SF3A1, SRSF2, KDM6A, CEBPA, TET2, PPM1D, PRPF40B, BCORL1, SUZ12, PTPN11, PHF6, SRSF1, MPL, JAK2, NF1, BAX, LUC7L2, STAG1, GNAS, GATA1, ZNF318, SMC3, IKZF3, SRCAP, KRAS, IDH2, YLPM1, DNMT3A, RUNX1, GATA3, BRAF, EZH2, SETD2, CHEK2, JAK3, ASXL1, EP300, WT1, RAD21, BRCC3, SETDB1, PHIP, ZBTB33, CCL22, NRAS, IGLL5, SPRED2, ETV6, EED, MTA2, ZNF234, SMC1A, ETNK1, MAGEC3

Column: 41588_2024_1755_MOESM4_ESM.xlsx-Table_S5-gene_name_with_mutation
Genes (71): TET2, MTA2, SETD2, JAK2, RAD21, KDM6A, SF3A1, LUC7L2, ETNK1, SETDB1, SH2B3, SMC3, SF1, ZNF318, PHIP, VMA22, DNMT3A, MYD88, ZRSR2, CUX1, GNAS, SPRED2, BRAF, MAGEC3, CHEK2, STAG1, PPM1D, PTEN, ZNF234, SUZ12, SF3B1, SRCAP, IKZF3, GATA2, CCL22, NF1, WT1, CTCF, BAX, PRPF40B, SIK3, BCOR, NRAS, KIT, RUNX1, TP53, BRCC3, SRSF2, EED, BCORL1, SETBP1, PDSS2, KRAS, ASXL2, IDH2, GATA1, ETV6, MPL, PHF6, IKZF2, STAG2, CEBPA, PDS5B, PRPF8, IGLL5, SRSF1, YLPM1, EZH2, ASXL1, CREBBP, ZBTB33

Column: 41588_2024_1755_MOESM4_ESM.xlsx-Table_S6-YLPM1
Genes (16): SIK3, ZNF234, YLPM1, MAGEC3, SH2B3, SRSF1, MYD88, ZBTB33, IGLL5, VMA22, ZNF318, CCL22, SRCAP, BAX, CHEK2, MTA2

Column: 41588_2024_1755_MOESM4_ESM.xlsx-Table_S7-Gene
Genes (15): MYD88, SH2B3, ZNF234, SPRED2, YLPM1, ZNF318, SRCAP, MTA2, SRSF1, ZBTB33, IGLL5, SIK3, BAX, CHEK2, MAGEC3

Column: 41588_2024_1755_MOESM4_ESM.xlsx-Table_S8-gene_name
Genes (16): VMA22, IGLL5, SIK3, SPRED2, SRCAP, SH2B3, MYD88, SRSF1, ZNF234, BAX, ZBTB33, CCL22, ZNF318, YLPM1, MTA2, CHEK2

Column: 41588_2024_1755_MOESM4_ESM.xlsx-Table_S9-Gene
Genes (8): MTA2, MAGEC3, SPRED2, CHEK2, SH2B3, IGLL5, YLPM1, CCL22

Column: 41588_2024_1755_MOESM4_ESM.xlsx-Table_S13-covariate
Genes (21): CHEK2, GNAS, ASXL1, SPRED2, NF1, PHIP, MYD88, ZBTB33, SETD2, BRCC3, JAK2, DNMT3A, SF3B1, IGLL5, ZNF318, PPM1D, TET2, YLPM1, IDH2, SRSF2, MTA2

Column: 41588_2024_1755_MOESM7_ESM.xlsx-ExtFig2b_Heme_malignancy-covariate; 41588_2024_1755_MOESM7_ESM.xlsx-ExtFig2b_Non-heme_malignancy-covariate; 41588_2024_1755_MOESM7_ESM.xlsx-ExtFig2b_Death-covariate; 41588_2024_1755_MOESM7_ESM.xlsx-ExtFig2b_MI-Stroke-covariate; 41588_2024_1755_MOESM7_ESM.xlsx-ExtFig2b_COPD-covariate; and 7 more
Genes (20): YLPM1, SPRED2, NF1, JAK2, IGLL5, ASXL1, BRCC3, MTA2, GNAS, PPM1D, SF3B1, SETD2, DNMT3A, MYD88, CHEK2, TET2, ZBTB33, PHIP, SRSF2, ZNF318
